Paper: PMC6639302
Gene lists read by software from the paper's tables and supplementary files (Rummagene). Names were converted to human gene symbols, whatever the organism studied; row order is not kept.

Column: 41467_2019_11256_MOESM4_ESM.xlsx-Fig_1a-Unnamed_0
Caption: this article is available as a Supplementary Information file. The source data underlying Figs. **1a, c, d**  Source Data
Genes (20): B3GALT6, B3GAT3, B4GALT7, EXT1, EXT2, EXTL3, FAM20B, GLG1, NDST1, NUDT2, SACM1L, SDC1, SLC35B2, SP1, TM9SF2, UGDH, UGP2, UXS1, WDR7, XYLT2
